Paper: PMC11461876
Source: Rummagene, which extracts columns of genes from supplementary tables. Genes are given as human symbols even where the study used another organism, and not in the table's order.

Column: 42003_2024_6975_MOESM3_ESM.xlsx-Supplementary_Data_1-Supplementary_Data_1_Differentially_Expressed_Genes_HSE_THP1_Vs_THP1
Genes (1880): AADAT, ABCA1, ABCC3, ABCG1, ABHD4, ABI3, ABL2, ABLIM3, ACKR3, ACKR4, ACOT7, ACP3, ACP5, ACSL1, ACTC1, ADA2, ADAM12, ADAM22, ADAM28, ADAM33, ADAM8, ADAM9, ADAMDEC1, ADAMTS15, ADAMTS2, ADAMTS20, ADAMTS3, ADAMTSL4, ADD2, ADGRA3, ADGRE1, ADGRE2, ADGRE5, ADGRG3, ADGRG6, ADGRV1, ADM, ADM2, ADORA3, AEBP1, AFAP1, AFAP1L1, AFDN, AFF2, AGMAT, AGPAT4, AGTRAP, AHR, AIF1, AIG1, AIM2, AKAP12, AKR1C1, AKR1C2, AKR1C3, ALDH1A1, ALDH1A2, ALDH8A1, ALDOC, ALOX5, ALPK2, ALPL, AMOTL1, AMPH, ANG, ANGPT1, ANGPTL2, ANGPTL4, ANKLE1, ANKRD18A, ANKRD28, ANKRD37, ANO8, ANPEP, ANTXR2, ANXA1, ANXA3, ANXA8, ANXA8L1, AOC2, AOC3, AOX1, APBA1, APBB3, APCDD1, APOBEC3A, APOC1, APOD, APOE, APOL4, AQP3, AQP9, ARAP3, ARC, AREG, ARG1, ARHGAP18, ARHGAP24, ARHGAP29, ARHGAP31, ARHGAP44, ARHGAP5, ARHGEF33, ARHGEF40, ARID5B, ARL4A, ARL4C, ARMC12, ARNT2, ARRB2, ARSG, ARSJ, ASAP3, ASPH, ASPM, ASPNAT, ATF3, ATF5, ATL1, ATP1A3, AVPI1, AZIN2, BAIAP2L1, BAMBI, BATF2, BCL2, BCL2A1, BCL3, BCL6, BDKRB2, BDNF, BEGAIN, BEND4, BEND5, BEST1, BGN, BHLHE22, BHLHE40, BHLHE41, BHMT2, BICDL1, BIRC3, BMERB1, BMF, BMPER, BNC1, BNC2, BNIP3, BNIP3L, BPI, BTG1, BTG2, BTN3A1, BUB1, BUB1B, C11orf87, C11orf96, C12orf76, C17orf100, C1QA, C1QB, C1QC, C1QTNF1, C1QTNF6, C1R, C1RL, C1S, C1orf116, C1orf162, C2, C22orf42, C3, C3AR1, C3orf70, C3orf80, C5AR1, C5AR2, C9orf72, CA12, CA9, CACFD1, CACNA1C, CACNA1F, CACNA2D3, CADM1, CALCOCO1, CALD1, CALHM2, CALHM5, CALN1, CAMK2B, CAMK2N1, CAMKV, CAND2, CAPN6, CARD10, CARD11, CASP5, CASZ1, CATIP, CAVIN1, CAVIN3, CBX2, CCBE1, CCDC102A, CCDC102B, CCDC152, CCDC157, CCDC170, CCDC177, CCDC184, CCDC188, CCDC3, CCDC40, CCDC69, CCDC80, CCL13, CCL18, CCL2, CCL20, CCL24, CCL3, CCL4, CCL7, CCL8, CCN1, CCN2, CCN4, CCNB3, CCND1, CCNE1, CCNO, CCPG1, CCR2, CD14, CD163, CD1A, CD24, CD248, CD300A, CD300E, CD40, CD48, CD52, CD53, CD55, CD59, CD72, CD80, CD82, CD86, CD9, CD99, CDC20, CDC20B, CDC42EP2, CDC42EP4, CDCA2, CDCA7, CDCA8, CDCP1, CDH1, CDH11, CDH13, CDH15, CDH2, CDK15, CDK5R1, CDKL5, CDKN1A, CEACAM19, CEACAM4, CEBPB, CEBPD, CEBPE, CEMIP, CEMIP2, CENPM, CFAP206, CFAP210, CFAP69, CFH, CH25H, CHAC1, CHI3L2, CHIT1, CHML, CHN1, CHN2, CHRNA5, CHRNA6, CHST10, CHST15, CHST2, CHST3, CHSY1, CILP2, CLDN1, CLDN4, CLDN7, CLEC1A, CLEC2B, CLEC4E, CLEC5A, CLEC7A, CLIC5, CLIP4, CLMP, CLSTN2, CLU, CLVS1, CMKLR1, CNFN, CNIH3, CNKSR2, CNTN1, CNTN4, CNTNAP1, COL11A1, COL12A1, COL13A1, COL16A1, COL1A1, COL1A2, COL21A1, COL3A1, COL4A1, COL4A2, COL4A5, COL5A1, COL5A2, COL6A1, COL6A2, COL6A3, COL7A1, COL8A1, COL8A2, COLEC12, CORO2A, COX6B2, COX7A1, COX8C, COXFA4L3, CPAMD8, CPD, CPE, CPEB4, CPED1, CPNE7, CPT1C, CPXM1, CPXM2, CR1, CRABP1, CRABP2, CREB3L1, CREB5, CRELD1, CREM, CRIP2, CRIPTO, CRISPLD1, CRISPLD2, CRYAB, CSF1, CSF2, CSF2RA, CSF3, CSGALNACT1, CSMD3, CSPG4, CSPG5, CSRNP1, CSRP3, CST7, CSTA, CTHRC1, CTRC, CTSB, CTSD, CTSG, CTSH, CTSK, CTSL, CTSV, CTTN, CUBN, CUX2, CXCL1, CXCL12, CXCL13, CXCL16, CXCL2, CXCL3, CXCL5, CXCL6, CXCL8, CXCR2, CYBB, CYP19A1, CYP1B1, CYP26B1, CYP27A1, CYP2R1, CYP2U1, CYP7B1, CYSTM1, CYTIP, DAAM2, DAB2, DAW1, DBNDD1, DCAF12L2, DCHS1, DCN, DCSTAMP, DCUN1D3, DDAH1, DDAH2, DDIT4, DDIT4L, DDR2, DEFA4, DEFB1, DES, DEUP1, DGKA, DHCR7, DHFR, DHRS3, DHX58, DIO2, DIP2C, DIRAS3, DKK1, DKK2, DKK3, DLC1, DLL1, DLL3, DLX1, DLX3, DLX6, DMC1, DMKN, DMP1, DMPK, DMRTA1, DMXL2, DNAAF19, DNAJB2, DNAJB5, DNAJB9, DNAJC22, DNAJC28, DNER, DOCK1, DOCK4, DOK5, DPEP1, DPP4, DPYD, DPYSL3, DRAM1, DRC7, DSC3, DSCC1, DSE, DSEL, DSG2, DSG3, DSP, DUSP1, DUSP16, DUSP4, DUSP5, DUSP6, DUSP8, DUSP9, DYRK3, DYSF, DZANK1, E2F2, EBF1, EBF3, EBI3, ECEL1, ECSCR, EDA2R, EDARADD, EDIL3, EDN1, EDNRA, EFEMP1, EFHD1, EFNA1, EFNA5, EFNB2, EGFL6, EGFR, EGLN3, EGR1, EGR2, EGR3, EGR4, EHD2, EHD3, EHF, EHMT2, ELL2, ELN, ELOVL2, ELOVL6, EMID1, EMILIN1, EMP1, ENDOD1, ENO2, ENPP1, ENPP2, ENPP4, ENPP5, EPB41L1, EPB41L3, EPB41L5, EPGN, EPHB6, EPHX3, EPHX4, EPS8, EPS8L3, EPSTI1, EPX, ERBB4, ERCC6L, EREG, ERICH5, ERRFI1, ERVMER34-1, ESCO2, ESYT3, ETFBKMT, ETS1, ETV1, ETV7, EVA1A, EVC2, EXO1, EXOG, EXT1, F10, F11R, F13A1, F2RL3, F3, FABP4, FAM110B, FAM111B, FAM124A, FAM124B, FAM13A, FAM167A, FAM169A, FAM20A, FAM20C, FAM227A, FAM81A, FAP, FAS, FAT2, FAT4, FBLIM1, FBLN1, FBLN2, FBLN5, FBN1, FBXO17, FBXO2, FBXO32, FBXO40, FBXO5, FCAR, FCER1G, FCER2, FCGR2A, FCGR2B, FCGR2C, FCGR3A, FCMR, FCN1, FCRLA, FCRLB, FERMT1, FERMT2, FFAR4, FGD2, FGF1, FGF7, FGF9, FGL1, FHAD1, FHL3, FIBCD1, FIBIN, FIGNL1, FJX1, FKBP10, FKBP5, FLNC, FLRT2, FLT1, FLVCR2, FMN1, FMNL1, FMNL2, FMOD, FN1, FOLH1, FOLR2, FOS, FOSB, FOXE1, FOXJ1, FOXO1, FOXO3, FPR1, FPR2, FRAS1, FRAT1, FRMD4A, FRMD5, FRMD6, FST, FTH1, FUNDC1, FURIN, FXN, FXYD2, FXYD6, FYN, FZD5, G0S2, GABARAPL1, GABRD, GABRG2, GAL, GALNT15, GALNT5, GALR2, GAPT, GAREM2, GARRE1, GASK1B, GATA2, GBE1, GBGT1, GBP1, GBP2, GBP5, GCNA, GCOM1, GDA, GDF15, GDPD1, GEM, GFAP, GFOD1, GFPT2, GFRA1, GGT5, GHRL, GIMAP4, GINS1, GINS2, GIPR, GJA1, GJA3, GJB2, GLDN, GLI3, GLIPR2, GLIS3, GLRX, GLT8D2, GLUL, GMPR, GNA11, GNA15, GNG11, GNG12, GNLY, GNS, GPNMB, GPR155, GPR160, GPR176, GPR18, GPR183, GPR35, GPR63, GPR68, GPRASP1, GPRC5A, GPRC5C, GPX3, GPX8, GRAP, GRB10, GREB1, GREB1L, GREM1, GREM2, GRIA1, GRIP2, GRTP1, GSDMA, GSTM2, GSTM5, GSTT1, GUCY1A1, H2AC6, H2BC21, H2BC9, HAAO, HACD1, HAS2, HAVCR2, HBEGF, HCAR2, HCAR3, HCST, HDAC9, HDC, HDGFL3, HEATR9, HECW2, HELLS, HELZ2, HEPHL1, HERPUD1, HES1, HES4, HEY1, HGD, HGF, HHAT, HIF3A, HIPK2, HIVEP2, HJURP, HK3, HLA-A, HMCN1, HMGA2, HMGN2, HMOX1, HMX2, HOXB3, HOXB6, HOXD11, HP, HPCAL1, HPDL, HRH2, HRH4, HS3ST3A1, HSD17B14, HSD3B7, HSH2D, HSPA1B, HSPA6, HTRA1, HYDIN, ICAM1, ICAM4, ICAM5, ID4, IER2, IER5, IER5L, IFI16, IFI27, IFI30, IFI44, IFI44L, IFI6, IFIT1, IFIT2, IFIT3, IFIT5, IFITM1, IFITM10, IFITM2, IFITM3, IFNGR1, IGDCC4, IGFBP3, IGFBP4, IGFBP5, IGFBPL1, IGSF23, IGSF6, IL10, IL10RA, IL11, IL13RA2, IL15RA, IL18R1, IL18RAP, IL19, IL1B, IL1R1, IL1R2, IL1RAP, IL1RN, IL20RB, IL23A, IL24, IL2RG, IL32, IL33R, IL4I1, IL6, IL7, IL7R, ILDR2, INAVA, INHBA, INHBE, INKA2, INPP4B, INSC, INSIG1, IQCN, IQSEC1, IRAG1, IRAK2, IRF2BPL, IRF7, IRF8, IRF9, IRS1, IRS2, ISG15, ISG20, ITGA1, ITGA3, ITGA6, ITGAL, ITGAM, ITGB2, ITGB3, ITGB5, ITGB7, ITGB8, ITPKC, IZUMO4, JADE3, JAG1, JAK3, JAM2, JAML, JDP2, JUN, JUNB, JUND, JUP, KCNE1, KCNIP3, KCNJ1, KCNJ15, KCNJ2, KCNK1, KCNK10, KCNQ5, KCTD15, KDM6B, KDM7A, KIAA1671, KIF11, KIF13A, KIF18B, KIF4B, KIF7, KIFC3, KIRREL1, KIT, KLF10, KLF2, KLF4, KLF5, KLF6, KLF7, KLF9, KLHDC7B, KLHDC8B, KLHL29, KLHL9, KLK10, KLK5, KLK6, KLK7, KLK8, KLRG2, KREMEN1, KRT16, KRT17, KRT23, KRT6A, KRT6B, KRT6C, KRT7, KRT80, KRTDAP, KSR1, L1CAM, LAMA2, LAMA4, LAMB1, LAMB2, LAMC2, LARP6, LAT, LATS2, LAYN, LBH, LDB3, LDLR, LDLRAD3, LDLRAD4, LEF1, LEPR, LGALS12, LGALS3, LGALS3BP, LGMN, LHFPL6, LHX2, LHX3, LIF, LIFR, LILRA5, LILRA6, LILRB3, LILRB5, LMCD1, LMNB1, LMO1, LMO7, LOC728392, LOX, LOXHD1, LOXL1, LOXL2, LOXL4, LPAR6, LRP1, LRP4, LRRC2, LRRC25, LRRC26, LRRC32, LRRC3B, LRRC70, LRRK2, LSM2, LSP1, LST1, LTBP1, LTBP2, LUM, LURAP1L, LY6E, LY96, LYPD3, LYPD5, LYPD6, LYVE1, LYZ, MAB21L1, MAB21L3, MACROH2A2, MAF, MAFB, MAFF, MAGEB17, MAGIX, MAK, MAML2, MAML3, MAMLD1, MAN1A1, MAOA, MAP1A, MAP1B, MAP1LC3A, MAP1LC3B, MAP1LC3B2, MAP2K1, MAP3K7CL, MAP3K8, MAP6D1, MAP9, MAPK13, MAPRE3, MARCHF1, MARCKS, MARCO, MASP1, MATK, MB21D2, MBNL2, MCIDAS, MCL1, MCM10, MCM2, MCM3, MCM4, MCOLN2, MCTP2, ME1, MEDAG, MEFV, MEI1, MEIKIN, MEIS3, MERTK, MEST, MET, METRNL, MFAP2, MFAP4, MFGE8, MGAM, MGAT4C, MGLL, MICAL2, MIP, MITF, MKX, MLLT11, MLXIPL, MME, MMP1, MMP10, MMP12, MMP14, MMP19, MMP2, MMP3, MMP7, MMP8, MMP9, MND1, MPDZ, MPP2, MPPED1, MPPED2, MRAP2, MRC1, MREG, MRGPRF, MRPS18B, MS4A4E, MS4A6A, MSC, MSMO1, MSR1, MT2A, MTAP, MTSS1, MTURN, MTUS1, MUC1, MUC12, MX1, MX2, MXD1, MXRA5, MXRA7, MXRA8, MYBL1, MYBPC3, MYBPH, MYH7, MYL3, MYO1A, MYO1B, MYO1G, MYO5C, MYO7A, MYO7B, MYOZ1, MYOZ2, MYRF, MYRIP, MYZAP, N4BP2L1, NABP1, NAGS, NAMPT, NAT2, NBEAL1, NCALD, NCAPD2, NCKAP1, NCOA7, NCS1, NDC80, NDN, NDRG1, NDST1, NECAB2, NECTIN3, NELFE, NELL2, NEU1, NEU4, NEURL1B, NEXN, NFASC, NFATC4, NFE2, NFIL3, NFKBIA, NFKBIZ, NGFR, NIBAN2, NID1, NID2, NINJ1, NKD2, NKG7, NLGN4X, NLRP10, NMNAT2, NMNAT3, NMRK1, NNMT, NOD2, NOSTRIN, NOTCH3, NPDC1, NPHP1, NPPA, NPTX1, NPTXR, NR1H3, NR2F1, NR2F2, NR4A1, NR4A2, NR4A3, NRG1, NRG4, NRP1, NRP2, NT5E, NTM, NTSR1, NUDT11, NUP62CL, NUPR1, NXT2, OAS1, OAS2, OAS3, OASL, OCSTAMP, ODAD3, ODAD4, OGDHL, OLAH, OLFM2, OLFML2A, OLFML2B, OLIG1, OLIG2, OLR1, ONECUT2, OPRK1, OPTN, ORC6, ORM1, OSCAR, OSGIN1, OSM, OSMR, OSR1, OSR2, OTOA, OTOF, OTUD1, OVGP1, OXCT1, P2RX1, P2RX7, P2RY12, P3H3, P4HA2, P4HA3, PACSIN3, PALD1, PALLD, PAM, PAMR1, PANX1, PAPPA, PAPPA2, PAPSS1, PAQR5, PAQR8, PARP12, PARP9, PATZ1, PAX3, PAX5, PBX1, PBXIP1, PCBP3, PCDH18, PCDH20, PCDHB5, PCDHGA11, PCDHGA12, PCNX1, PCOLCE, PCOLCE2, PCSK1, PCSK5, PDCD1LG2, PDE4B, PDE4D, PDE9A, PDGFRA, PDGFRB, PDGFRL, PDK4, PDLIM1, PDPN, PDZRN3, PEAK3, PELI1, PER1, PF4, PFKFB3, PFKFB4, PFN2, PGD, PGF, PGGHG, PHACTR3, PHC2, PHETA2, PHLDA1, PHLDA2, PHLDB2, PI15, PI3, PID1, PIF1, PIK3R6, PILRA, PIM1, PIM3, PKD2L1, PKIA, PKP1, PLA2G7, PLAAT3, PLAG1, PLAT, PLAUR, PLCE1, PLD2, PLD3, PLD4, PLEKHA1, PLEKHA4, PLEKHN1, PLIN2, PLIN5, PLK3, PLOD2, PLPP3, PLS1, PLSCR1, PLSCR2, PLXNA2, PLXND1, PM20D2, PMCH, PMP22, PNCK, PNMA2, PNRC1, PODN, PODXL, POLE2, POLQ, POPDC3, PORCN, POSTN, POU6F1, PPARD, PPARG, PPARGC1A, PPBP, PPFIA2, PPL, PPM1J, PPM1M, PPP1R15A, PPP2R5B, PRAF2, PRDM1, PRDM13, PRG2, PRG3, PRICKLE2, PRICKLE4, PRKCQ, PRKD1, PRKN, PRL, PRLR, PRNP, PROM2, PRR16, PRR20G, PRR5L, PRRX1, PRSS23, PRSS27, PSD, PSD3, PSMB9, PSTPIP1, PTAFR, PTGDS, PTGER2, PTGER3, PTGES, PTGFR, PTGIS, PTGS2, PTK7, PTN, PTPN13, PTPN14, PTPRE, PTPRF, PTPRM, PTPRN, PTX3, PXDN, RAB13, RAB17, RAB20, RAB27B, RAB34, RAB36, RAB37, RAB3IL1, RAB9B, RABAC1, RAD54B, RAET1E, RAET1G, RAI14, RAP2A, RAPH1, RARG, RARRES2, RASD1, RASGEF1B, RASL12, RAVER2, RBM44, RBM47, RBMS3, RCAN1, RCAN2, RCC1, RCN3, RDH10, RELL1, RESF1, RETREG1, RFC3, RFTN1, RGCC, RGL1, RGMA, RGMB, RGS1, RGS13, RGS2, RGS3, RGS4, RHBDF2, RHCG, RHD, RHEX, RHOB, RHOC, RHOD, RHOH, RIGI, RIMBP3, RIMKLA, RIMKLB, RIN2, RIN3, RIPOR2, RIPOR3, RNASE1, RNASE2, RNASE3, RNASE4, RNASE6, RNASE7, RND3, RNF144B, RNF149, RNF19B, RNF39, ROBO4, ROM1, ROPN1L, ROR2, RORB, RPP40, RPS6KA2, RRAD, RRAS, RSAD2, RSPO3, RTN1, RTN4RL2, RUMY2, RUNX1T1, RXFP1, RXFP2, RYR1, S100A10, S100A12, S100A16, S100A2, S100A3, S100A7, S100A7A, S100A8, S100A9, S100B, S100P, S1PR2, SAA1, SAA2, SACK1D, SALL1, SAMD12, SAMD4A, SAMSN1, SAP30, SARDH, SASH1, SAT1, SAXO1, SBSN, SCARA5, SCD5, SCML1, SCN1B, SCN5A, SCRG1, SCRN1, SDC3, SDC4, SECISBP2L, SECTM1, SELENBP1, SELENOM, SELENOP, SEMA5A, SEMA6B, SEPTIN10, SERPINA1, SERPINB1, SERPINB10, SERPINB3, SERPINB4, SERPINB7, SERPINB8, SERPINB9, SERPINE1, SERPINE2, SERPING1, SERPINI2, SERTAD1, SESN2, SESN3, SFRP2, SFTPD, SFXN2, SGCE, SGCG, SGK1, SGK2, SGSH, SH2D2A, SH2D4B, SH3BP4, SH3BP5, SH3PXD2B, SH3RF3, SHB, SHC3, SHFL, SHISA3, SHISA4, SHISA7, SHISA8, SHROOM3, SIDT1, SIGLEC1, SIGLEC16, SIGLEC5, SIGLEC7, SIGLEC9, SIPA1L1, SIPA1L2, SIX4, SLA, SLAIN1, SLAMF1, SLAMF8, SLAMF9, SLC11A1, SLC12A2, SLC12A8, SLC14A1, SLC15A3, SLC16A10, SLC16A14, SLC16A6, SLC16A9, SLC1A3, SLC22A23, SLC24A3, SLC24A5, SLC25A15, SLC25A37, SLC26A11, SLC26A4, SLC26A9, SLC2A10, SLC2A3, SLC30A4, SLC31A2, SLC35F1, SLC35F2, SLC37A2, SLC38A4, SLC41A2, SLC44A2, SLC45A1, SLC4A4, SLC51A, SLC5A10, SLC5A9, SLC6A11, SLC6A12, SLC6A13, SLC6A6, SLC6A8, SLC6A9, SLC7A11, SLC7A7, SLC7A8, SLC9A2, SLC9A9, SLCO2B1, SLCO4A1, SLCO4C1, SLFN5, SLIT1, SLIT3, SMAD9, SMARCA1, SMARCD3, SMIM14, SMPDL3A, SNAI1, SNAI2, SNTB2, SOCS3, SOD2, SOD3, SORCS2, SORL1, SOWAHC, SOX13, SPAG4, SPARC, SPARCL1, SPATA31G1, SPATS1, SPC25, SPHK1, SPIB, SPINK8, SPMIP8, SPOCD1, SPOCK1, SPON2, SPP1, SPRED1, SPRR1A, SPRR1B, SPRY1, SPRY4, SPSB1, SRD5A1, SRPX, SRPX2, SSC4D, ST6GALNAC2, ST6GALNAC3, ST8SIA4, STAB1, STARD10, STAT4, STC1, STC2, STEAP1, STEAP1B, STEAP2, STEAP4, STIL, STK17B, STMN1, STON1, STON2, STX11, STX1A, STXBP5, STXBP5L, SUCNR1, SULF2, SULT1B1, SULT4A1, SVEP1, SWT1, SYDE1, SYT11, SYTL1, SYTL3, TACSTD2, TAF9B, TBC1D16, TBC1D17, TBC1D2, TBX15, TBX3, TBX5, TBXA2R, TBXAS1, TCAF2, TCEAL2, TCF7L2, TCIM, TCN2, TCP11L2, TDO2, TDRD7, TDRD9, TDRP, TEDC2, TEK, TENM3, TERT, TEX14, TEX15, TF, TFAP2C, TFPI, TFR2, TGFB1I1, TGFBI, TGIF1, TGM2, TGM3, TGM5, THBS1, THBS2, THBS3, THEMIS2, THY1, TICRR, TIFAB, TIMP1, TIMP4, TIPARP, TIPE3, TJP1, TLCD5, TLE6, TLR4, TLR5, TLR8, TM4SF1, TM6SF1, TMC3, TMCC3, TMEM119, TMEM132A, TMEM132B, TMEM145, TMEM150A, TMEM158, TMEM176A, TMEM176B, TMEM200A, TMEM204, TMEM255B, TMEM37, TMEM40, TMEM45A, TMEM47, TMEM88, TMEM98, TMIGD3, TMPRSS13, TMSB15A, TMTC1, TMTC2, TNC, TNFAIP3, TNFAIP6, TNFRSF10C, TNFRSF10D, TNFRSF11B, TNFRSF12A, TNFRSF14, TNFRSF1B, TNFRSF9, TNFSF13B, TNFSF15, TNIK, TNIP3, TNNT2, TOGARAM2, TOM1, TP53INP1, TP53INP2, TPST1, TRAF1, TRDN, TREM1, TREML2, TRIB1, TRIB2, TRIB3, TRIM16, TRIM22, TRIM29, TRIM47, TRPA1, TRPC5OS, TRPM3, TRPM8, TRPS1, TSC22D1, TSC22D3, TSHZ2, TSHZ3, TSPAN6, TSPAN7, TSPAN9, TTC21A, TTC28, TTC29, TTC39B, TTPA, TUBB2A, TUBB3, TULP2, TUSC3, TWIST1, TXLNB, UBALD2, UBASH3B, UBE2C, UBE2L6, UBTD1, UCHL1, UCN2, UGT3A2, UHRF1, ULBP1, ULBP2, ULK1, UNG, UPP1, UPP2, USH1C, USP13, USP18, USP53, VAT1, VAT1L, VCAN, VCX, VEGFA, VENTX, VEPH1, VGLL3, VIM, VSIG10, VSIG10L, VSIG4, VSIR, VTN, VWA5A, WDCP, WDR76, WFDC2, WFS1, WHRN, WIPI1, WNT10B, WNT11, WNT5A, WNT5B, WNT7B, WWC1, WWC3, WWTR1, XIRP1, XRCC2, YAP1, YPEL3, YPEL5, ZBTB16, ZC3H12A, ZC3H12B, ZC3H12C, ZCCHC24, ZDHHC19, ZFP36, ZFP36L1, ZFYVE28, ZHX2, ZNF114, ZNF239, ZNF300, ZNF334, ZNF33B, ZNF358, ZNF385B, ZNF395, ZNF404, ZNF467, ZNF488, ZNF556, ZNF589, ZNF594, ZNF608, ZNF697, ZNF711, ZNF740, ZNF823, ZNF827, ZNF844, ZP3, ZSWIM4, ZSWIM8, ZWINT, ZYG11A

Column: 42003_2024_6975_MOESM5_ESM.xlsx-Supplementary_Data_3-Supplementary_Data_3_Differentially_Expressed_Genes_HSE_THP1_UV_Vs_HSE_THP1
Genes (463): ABLIM3, ADGRE1, ADGRG3, ADORA2B, ADSS1, AEN, AFAP1L1, AGO2, AIFM2, AIG1, AKAP12, AKR1B1, AKR1C1, ALDOC, ALPL, ALYREF, ANGPTL4, ANXA3, AOAH, APCDD1, APOBEC3B, AQP3, AREG, ARHGEF10, ARL4D, ARMC9, ARMH1, ARRDC4, ASF1B, ATF5, AZU1, B4GALNT1, B4GALT2, BBS9, BCAS3, BCKDHB, BEST1, BEX1, BIN1, BIRC3, BMP2, BMP8A, BNIP3, BPI, BRCA1, BTBD6, BUB1B, C5AR2, C8orf82, CALHM6, CALR, CAMK1D, CBFA2T3, CCDC34, CCND1, CD244, CD59, CDC42EP2, CDCP1, CDIN1, CDK1, CDK14, CDK2AP1, CDKAL1, CDKN3, CDT1, CEACAM4, CEACAM6, CEBPE, CENPA, CENPM, CENPN, CENPW, CEP128, CFAP119, CHAC2, CHST15, CIT, CITED4, CLDN4, CLMB, CLPTM1L, CLSPN, CNFN, CNIH3, CNNM3, COL5A1, COPS8, CPM, CRPPA, CSF2, CSRP3, CST7, CSTA, CTDSP1, CTDSPL, CTSL, CX3CR1, CYP19A1, CYP1B1, CYP2R1, DCSTAMP, DDI2, DEFA4, DEFB1, DEPDC1B, DHFR, DHRS9, DIAPH3, DLL1, DLL4, DMP1, DPCD, DRC8, DSG3, DSP, DTL, DUSP4, DYNC2I2, E2F1, E2F2, EFNA5, EGFR, EGLN3, EHF, ELANE, ELK3, ELL2, ELOVL3, ENO2, ENOSF1, EPS8, EPX, EREG, F2RL3, FADS2, FANCE, FANCG, FASN, FBN2, FBP1, FBXL17, FCGR1A, FCGR2C, FDX1, FEN1, FGF9, FNDC10, FNDC3A, FOSL1, FOXM1, FRMD3, FTH1, FXYD6, FYB1, GALNT15, GAPT, GAS6, GAS7, GBE1, GCHFR, GDF15, GFPT2, GINS1, GINS2, GINS4, GLIPR1, GPAT3, GPR68, GRAMD2B, GREM1, GRHL1, GRK2, H4C3, HDC, HELLS, HES1, HILPDA, HK3, HMCN1, HMGA2, HP, HS3ST3B1, HTR7, HYAL3, IL18R1, IL1R1, IMMP2L, INHBE, INKA2, IPCEF1, IRAG1, IRAG2, IRAK2, IRX3, ISG20, ISOC2, ITGAV, ITGB3, KANK1, KCNJ2, KCNK10, KIAA0513, KIF18B, KLF10, KLF2, KLF9, KLHL13, KLK10, KLK5, KLK6, KLK7, KRT16, KRT17, KRT6A, KRT6B, KRTDAP, LACC1, LBH, LGALS12, LPAR6, LPL, LRBA, LRMDA, LRP12, LRRC45, LSP1, LTC4S, MAFF, MAML2, MARCHF1, MATK, MCM2, MCM7, MDGA2, MERTK, MET, MGLL, MGST1, MLPH, MMP1, MMP10, MMP17, MNDA, MOB1B, MPZL1, MS4A6A, MSC, MSRA, MSRB3, MT1F, MUC19, MYH7, MYO1B, MYO1E, NAALADL2, NCAPG, NCAPH, NCKAP1, NCOA1, NCR3LG1, NDC80, NECTIN3, NEGR1, NFE2, NHSL2, NKX3-1, NMNAT2, NPR3, NQO1, NRCAM, NREP, NT5E, OLAH, OLIG1, ORC1, OSGIN1, OXCT1, PACS1, PAFAH1B3, PAPPA2, PARPBP, PBK, PCLAF, PDK4, PDLIM4, PDXP, PEX12, PFKFB4, PGP, PHF7, PHLDA1, PHLDA2, PIK3R2, PIK3R5, PLAC8, PLB1, PLEK, PLPPR3, PNCK, PNOC, POLE, POLR2J3, POLR3B, POPDC3, PPFIA4, PRAM1, PRELID2, PRG2, PRICKLE1, PRIM1, PRIM2, PRKCB, PRKN, PRR5L, PTGER3, PTHLH, PTP4A3, PXMP2, PYROXD2, RAB37, RAD51, RAD51B, RASGRP2, RBKS, RCSD1, RFLNB, RGMA, RGMB, RHOH, RMI2, RNASE2, RNASE3, RNASE7, RNF43, ROPN1L, RRM2, S100A7, SAPCD2, SAT1, SCML1, SDF2L1, SEC14L2, SEPTIN10, SERPINB2, SERPINE1, SH2D4A, SH3RF1, SHCBP1, SIRPD, SIX1, SIX3, SLAMF6, SLC16A6, SLC1A3, SLC25A10, SLC2A5, SLC35F1, SLC37A3, SLC4A7, SLC51A, SLC6A6, SLC6A8, SLCO4A1, SLCO4C1, SLFN5, SLPI, SMIM10, SMYD3, SNAI1, SNAI2, SNRNP25, SOWAHD, SPC25, SPHK1, SPINK8, SPN, SPNS3, SPPL3, SPRR1A, SPRR1B, SQLE, SRC, SREBF1, SRPX, SRXN1, SSBP2, SSH1, ST3GAL4, STING1, STMN1, STS, SUCNR1, SULF2, TACSTD2, TAP1, TASP1, TBC1D22A, TBC1D30, TENM3, TESC, TFAP2C, TFPI2, TGM5, THBD, THBS4, TIMELESS, TK1, TLR2, TM4SF1, TMCC3, TMEM106C, TMEM143, TMEM150C, TMEM176A, TMEM45A, TMEM54, TMTC2, TNFRSF10B, TNFRSF10D, TNFRSF11B, TNFRSF12A, TP53I3, TP53INP2, TRMT6, TUBA1A, TUT7, TXNIP, TYMS, TYRO3, UBE2M, UBE2T, UGT8, UHRF1, ULBP1, UNC5C, UPP1, UPP2, USP53, VAMP7, VCAN, VILL, VIT, WDCP, WDR46, WDR49, WWOX, XXYLT1, ZBTB16, ZBTB20, ZC3H12C, ZDHHC19, ZMAT1, ZNF107, ZNF165, ZNF275, ZNF385A, ZNF408, ZNF467, ZNF583, ZNF804A, ZNF805, ZWINT
